Source: Rummagene, which extracts columns of genes from supplementary tables. Genes are given as human symbols even where the study used another organism, and not in the table's order.

Genes (17): EFHC1, ZGRF1, FAM216A, CHRNA1, AP2B1, DCP1B, MREG, GRIN2B, ISLR, RSRC2, GLYATL3, ELFN1, EMC1, TAC4, PYGO1, CCDC34, PGM1
Column: v1.xml-Table_2-Gene_name

Paper: PMC5798650
